Paper: PMC7904912
Source: Rummagene, which extracts columns of genes from supplementary tables. Genes are given as human symbols even where the study used another organism, and not in the table's order.

Column: 41467_2021_21550_MOESM4_ESM.xlsx-Supplementary_Data_1-Unnamed_1
Caption: myeloid markers as obtained in the differential gene expression analysis (Fig. 3B, Supplementary Data **1**)  Supplementary Data 1
Genes (717): SRP9, PLK1, DUSP1, PLD3, BIRC5, SERPINA1, IDH2, GAPT, PARK7, LY6E, ERO1A, APOBEC3A, NFKBIA, RPS3A, ADM, HLA-A, RNASE6, KPNB1, TROAP, RBMX, GCA, HCLS1, CDC25B, SAMSN1, HTRA1, SNRPD3, HLA-DQB1, SPP1, KNL1, CD1E, TSPO, ANXA1, MPEG1, SOCS3, OTOA, CDCA5, PRDX1, IFI6, H3-3A, HLA-DMA, POLE3, LAT2, GPNMB, IFI27, SVIP, CALM3, NINJ1, CCL18, TUBB, NCAPD2, MARCKS, LSM2, CD36, LDHA, HLA-DQA1, TK1, HMMR, ATAD2, SLC25A6, RGS21, HNRNPA2B1, CDK2AP2, HAMP, NUTF2, CENPW, SAE1, MARCO, HNRNPA1, RBBP7, SSRP1, RBM25, RGCC, CENPN, ITM2B, CPA2, FKBP5, CREM, HLA-DQB2, MT2A, SRSF2, PGK1, UBB, MT-ND4, GRB2, PRSS3, MCM3, TMEM106C, C12orf75, CCNB2, S100A6, OLR1, STMN1, HMGN1, NASP, CEL, BLVRB, CD48, GMNN, PHF5A, SLAMF9, NUDT1, SRGN, COQ2, UBE2S, STK17B, ALOX5AP, CENPU, MND1, PTMS, ARHGDIB, CDT1, CRIP1, PSAP, SGO1, PRKDC, AMY2A, CCL4, DNAJC8, KIF20B, MSR1, COX5A, TPRKB, ORC6, CTRB2, SYCN, CDK1, MT-ND3, SRSF3, MEF2C, RRM1, IFITM2, MAZ, ENSA, TOP2A, TACC3, DEK, GPX1, DUT, ANXA4, ENO1, MAGOHB, ALDOA, ANLN, GLUL, ELOB, NCAPG, LRPAP1, RGS12, CTSD, FANCI, CXCL8, GTSE1, HLA-DMB, RPS27L, P4HA1, CHI3L1, WDR74, C3AR1, OGFRL1, REG1B, RALY, HINT1, SIVA1, PSIP1, CDC20, MXD3, BRI3BP, RGS2, MIF, TYMS, PRSS1, ACP5, F13A1, NAMPT, H2AX, CELA2A, PSMB8, IFI30, NUPR1, MKI67, SPC25, TIMM10, MMP14, PAK1, PKIB, SH3BGRL3, HNRNPH1, HNRNPF, CENPH, CLSPN, GRN, DNAJC9, GGH, SMC1A, FOS, ACTB, ARHGAP11A, CES1, ABCA1, CELA3B, SET, FBP1, ETV5, CBX3, PPIA, JUNB, CD63, LIMD2, HMGB3, SKA2, HLA-DRB5, ERP29, HEXB, PHF19, RIPOR2, MRPL18, CD9, RPS13, FGL2, CDCA8, LST1, NOP10, LTA4H, PDCD5, CCNA2, CPM, FNDC3B, POLR2K, CCDC18, SCD, CXCR4, TMEM14C, MT-CO2, IL1RN, MTDH, HMGN3, SDCBP, CCL2, TFRC, CALM2, C3, HSPD1, FCN1, KIF2C, BARD1, TCEAL9, TIMP1, LRP1, CSF3R, CNTRL, CKAP5, PKM, FCGBP, RBM17, TKT, TUBA1C, STXBP2, HMGB1, MIS18BP1, RAB13, NUCKS1, DEPDC1, ADORA3, RAD51AP1, CCL3L1, C1QA, COMMD4, S100A4, SLBP, ASPM, CYSTM1, VPS29, ATP6V1F, NRM, EZH2, KIF14, KIF22, SERPINB1, CEBPB, SNRPD1, CCL20, AQP9, IFT25, NUCB2, PABPC1, KHDRBS1, PLIN2, VCAN, BIN1, RRM2, MT1G, ESCO2, LGALS2, LILRA5, SLC25A5, CPA1, MAD2L1, RPS9, HPGDS, JPT1, CKS2, POLE4, PSMB9, A2M, SHCBP1, CST3, TPX2, PPP1R14A, CARHSP1, PTGES3, TGM2, RNASE2, NDUFA2, CARD16, HSP90AA1, HIRIP3, BLOC1S1, CTSB, SMC4, ARL6IP1, SERP1, AXL, COL3A1, VIM, FCER1G, GM2A, CFTR, JCHAIN, ANXA5, GPR34, PTTG1, MZT2A, BRI3, CALM1, ANP32B, PLVAP, BCL2A1, ATG3, RHEB, RACGAP1, CLU, SDS, JUN, TCF19, SGO2, CCL17, CDCA3, TSC22D3, MCM5, CXCL2, C1QB, NUF2, TREM2, PA2G4, SLC11A1, CKAP2, LBR, MXD1, DNMT1, ASAH1, PSMA4, UQCC2, LILRB2, RPS4X, LGMN, VAT1, PTMA, CIP2A, CALHM6, S100A8, AKR1B1, CENPA, RGS11, AURKB, PLA2G7, MELK, NCAPH, GP2, S100A12, CCNB1, SNRPA1, SARAF, UBALD2, MMP7, PSME2, PDXK, CKS1B, S100A11, CPB1, SNCA, DCK, ISG15, H4C3, CD74, S100A10, FPR1, ENY2, CD44, PLD4, PSMB10, SFPQ, ARHGAP11B, RANBP1, INS, ACSL6, GSTO1, HNRNPAB, G0S2, CKAP2L, SMC2, KIFC1, ATOX1, TUBA1B, DYNC2I2, CD55, UBE2C, MCL1, KIF11, NUSAP1, DLGAP5, CDKN2C, PCLAF, LIPA, COTL1, HMGB2, AIF1, ANP32E, PLAC8, RPL39L, REL, SGK1, TGFBI, XPO1, SOD2, POLR3G, CXCL5, ZDHHC12, IGLL5, PARP1, VMP1, ATAD5, H2AZ2, PIN1, POP5, GATM, CENPM, CXCL10, PRELID1, MS4A4A, SELENOP, APOE, CCL7, HLA-DPB1, SUMO3, CTSL, DTYMK, TYMP, PFN1, ARPP19, CELF2, KNSTRN, CD14, PLAUR, TMEM14B, CACYBP, SDC2, EIF1, HNRNPU, EREG, VAMP8, CLEC4E, H1-10, LSM4, SNRNP25, SPINK1, CYB5B, H1-3, MT1E, KIF23, PPP1R15A, COX8A, CNIH4, DAB2, HSPA5, NUCLEOLIN, FDPS, CFD, MGST1, CXCL3, TREM1, CORO1A, CALR, BNIP3L, PFDN5, FN1, PRC1, PNLIP, JAML, USP1, MNDA, MT1X, HSPB1, CENPF, TXN, ANAPC11, OSM, HNRNPA3, NDC80, SERBP1, AP1S2, SMAP2, RAD21, C1QC, ASGR1, ETFB, SAMHD1, AURKA, IER3, ITGB3BP, CTSS, HSP90B1, PLP2, ZFP36, MYBL2, VSIR, CD68, ERH, ZFP36L2, NONO, RETN, TASL, NCF2, HINT2, PPM1G, BUB3, MCM7, FXYD2, PPDPF, NUP214, SNRPG, CD59, CENPK, SUMO2, CDKN3, NPL, ATP6V0B, ILF2, FEN1, PSMC3, CTRB1, CELA3A, CSTB, HP1BP3, FPR3, CD1A, SNRPE, FGR, CSF2RA, CEP55, TPI1, CBX5, TFDP1, CD1C, INHBA, OAZ1, LDHB, CD163, LTC4S, GLIPR2, CFP, NEK2, CST7, EIF3K, VAMP5, DDX39A, FTH1, LPAR6, CYP27A1, APOC1, MS4A6A, LYZ, MX1, NAA38, CLEC10A, PLTP, RNASEH2A, GAPDH, BUB1, CTSZ, RPS23, RALA, FAM111A, OLFML3, PLA2G1B, HLA-DRB1, CXCL9, TIMP2, TMEM160, SNRPF, GPSM2, HPRT1, MMP9, MRPL51, EEF1D, HNRNPR, CD300E, DBF4, RPL4, PPY, BCAP31, DHFR, RGS10, P4HB, HLA-DPA1, MZT2B, SMC3, LAMP1, SDF2L1, UPP1, CSTA, MGST3, PMP22, TNFSF13B, CREG1, YWHAQ, FCER1A, S100B, CCL3, VDAC3, SRSF7, FABP5, HELLS, COX20, GPR183, BANF1, HMGA1, TUBA1A, REG1A, H3-3B, CFL1, SLC4A4, LSM3, PCNA, APLP2, IL7R, SLC25A37, GCHFR, MZT1, S100A9, CTRC, CKLF, ZWINT, NSD2, CTSA, RBM8A, HJURP, FTL, LGALS3, HERPUD1, CCDC34, H2AZ1, HLA-DQA2, LMNB1, CLPS, HAUS1, LCN2, SNRPB, IFI44L, YWHAE, RAC2, CENPE, ANP32A, SAC3D1, CAPG, RNASEH2C, CD52, HNRNPM, MCEMP1, COXFA4L3, GMFG, THBS1, UBE2T, PNLIPRP1, ANXA2, YWHAH, CTSC, IL4I1, SELL, UQCRQ, BIRC3, LTB, HMGN2, ATF5, TUBB4B, LSM5, PPA1, EEF1A1, CLEC11A, RAN, BUB1B, HNRNPD, RNASE1, AREG, ASF1B, KPNA2, CPVL, LGALS1, IFI16, EMP3, ATP5MJ, TMPO, SLC2A3, TMEM109, HLA-DRA, CHCHD2, RPA3, RGS1

Column: 41467_2021_21550_MOESM4_ESM.xlsx-Supplementary_Data_1-Unnamed_8
Caption: myeloid markers as obtained in the differential gene expression analysis (Fig. 3B, Supplementary Data **1**)  Supplementary Data 1
Genes (712): TGFBI, ITGB3BP, CDK2AP2, PHF5A, HSP90AA1, HELLS, ATP5MJ, JCHAIN, IFI30, CXCL2, PLAC8, HLA-DMA, RBM17, HLA-DMB, TKT, CENPE, CENPN, PSMB8, HLA-DPA1, OGFRL1, MS4A4A, SNRPD1, ATP6V0B, MAD2L1, PPIA, ANLN, ANAPC11, COMMD4, SPC25, CAPG, LTB, DCK, C1QC, AURKA, CKS1B, PLP2, NRM, SNRPF, MT-ND4, CRIP1, RBM25, SHCBP1, DHFR, FPR3, CCL20, IL1RN, UQCRQ, SERP1, PTMS, ERH, MIS18BP1, TMEM106C, IGLL5, CCNB1, CNIH4, AIF1, CCL4, GPX1, GAPDH, HJURP, OTOA, CELA3B, PNLIP, TACC3, ARHGAP11A, TASL, DUSP1, MND1, ACSL6, DBF4, ZFP36, SCD, LSM2, MT1G, SLC25A5, C3AR1, G0S2, SVIP, TMEM14B, CD48, CALM1, PPA1, CFTR, P4HB, PLVAP, BUB1B, LCN2, LILRA5, CEL, CHI3L1, S100A9, APOC1, RBMX, PRSS1, PSMA4, SNRPG, GATM, H2AZ1, CEP55, HMGB2, APLP2, ADM, CDT1, SARAF, CD74, RIPOR2, CST7, LTA4H, PMP22, ESCO2, UBALD2, RPS27L, HINT2, APOE, CDCA3, SMC3, HP1BP3, PPDPF, RPS4X, CREG1, HNRNPR, PPM1G, NUDT1, COX20, CSTA, TYMS, HMGB1, HMGN3, LST1, GRB2, LDHB, CCL17, UBE2C, RALY, RPL39L, CTSC, HLA-DQA1, RAD21, CTRB1, PLTP, CXCL8, SLC11A1, TXN, CCL18, FCER1A, LGALS3, PHF19, ARHGAP11B, ATF5, IER3, ALDOA, VAT1, COTL1, PSME2, MT-ND3, TFRC, ANP32E, MGST3, DDX39A, H2AZ2, LPAR6, ERP29, RPL4, HNRNPA2B1, SERPINB1, BCL2A1, MYBL2, NINJ1, KPNB1, NCAPD2, S100A11, SNRPA1, CTRC, SKA2, CTSS, POP5, H1-10, PLD4, HNRNPF, CYB5B, STMN1, HSPB1, PPP1R15A, INHBA, RAD51AP1, RACGAP1, ACTB, SNRPB, CD163, MAZ, CIP2A, TUBA1C, CPA2, CD59, TSC22D3, GPNMB, CD1E, ASAH1, SLAMF9, CCL7, CCNB2, TGM2, ACP5, BANF1, CELA3A, LSM4, CSTB, C1QA, SERBP1, ILF2, SSRP1, TROAP, CD44, AKR1B1, PRKDC, MRPL51, SDCBP, CLEC11A, OAZ1, RNASE2, SLC2A3, CST3, FCN1, TIMP1, ANXA4, LIMD2, LSM3, FGL2, MT1E, LTC4S, FOS, TMEM14C, HSPA5, ENY2, AREG, DUT, STXBP2, CENPK, C12orf75, GP2, TIMP2, CALM3, SMC2, VDAC3, APOBEC3A, FABP5, NDUFA2, MARCKS, ASGR1, RGS2, PSMC3, UPP1, LBR, POLR2K, HNRNPAB, CACYBP, HSPD1, HLA-DPB1, RGS10, MMP14, ENO1, SRSF2, CREM, REG1A, CLSPN, NUF2, SH3BGRL3, PKIB, PTTG1, GM2A, HNRNPD, PSIP1, PSMB9, TK1, CCL3L1, CHCHD2, LGMN, MGST1, CCDC18, SDC2, LIPA, KNL1, SLBP, ADORA3, PFN1, CLU, SLC4A4, CPB1, ALOX5AP, MXD3, KNSTRN, SUMO3, WDR74, CKAP2L, SDS, CELA2A, IFI16, HINT1, ANP32A, S100A8, RAN, SNRNP25, FNDC3B, PRELID1, BUB3, ASF1B, FN1, CLPS, TMEM160, MZT2A, HNRNPU, BIN1, GAPT, NCF2, PDXK, TREM2, TPX2, TCF19, CKS2, TPRKB, ZFP36L2, RNASE1, LY6E, SELL, RPS9, RAC2, NOP10, NUSAP1, SGO2, SLC25A37, EMP3, CDCA5, RNASEH2C, FBP1, RPS23, PLK1, ORC6, GPSM2, COXFA4L3, DEK, AXL, PGK1, FCER1G, CARHSP1, HLA-DRB5, RGS1, KPNA2, SPINK1, PCNA, EEF1D, CXCR4, S100A4, CDKN2C, CCDC34, HNRNPA3, TUBA1B, ZWINT, CTSL, CD52, ARL6IP1, COL3A1, BLVRB, DNAJC9, USP1, HMMR, CYP27A1, AP1S2, VAMP5, PLA2G7, BCAP31, NCAPG, SNRPE, GMNN, BIRC3, SRP9, YWHAH, PAK1, ELOB, TUBB4B, FGR, CPA1, UBB, LGALS1, NAMPT, RHEB, HMGA1, NFKBIA, ITM2B, OSM, HIRIP3, VCAN, PRSS3, ATG3, VPS29, EZH2, PARP1, LYZ, SOD2, H1-3, KIF22, HLA-A, CXCL3, CEBPB, PSMB10, ENSA, GCA, RRM2, DNAJC8, BLOC1S1, THBS1, LMNB1, ZDHHC12, A2M, SERPINA1, SIVA1, EIF1, PA2G4, MTDH, GRN, ASPM, GLIPR2, INS, KHDRBS1, MRPL18, KIF11, FEN1, FXYD2, XPO1, RPA3, MZT1, IL7R, SLC25A6, ANXA1, HEXB, SMC4, NCAPH, COX5A, S100A6, UBE2T, NSD2, CD300E, GGH, EIF3K, MS4A6A, S100A12, PRC1, ISG15, CD36, STK17B, PLA2G1B, AQP9, RAB13, OLR1, CSF3R, ABCA1, TFDP1, CTSA, SUMO2, MNDA, KIFC1, NUCKS1, HLA-DQA2, CDCA8, NUPR1, NDC80, GLUL, PKM, SET, CFP, SAC3D1, DTYMK, TNFSF13B, SMAP2, MMP7, HMGN2, ATOX1, GPR34, HCLS1, ATAD2, CDK1, TMEM109, HAMP, DLGAP5, FTL, FDPS, CD63, ETV5, GMFG, PARK7, DEPDC1, HSP90B1, TOP2A, SAMSN1, RPS13, GCHFR, MARCO, MCEMP1, TIMM10, JUNB, LILRB2, H4C3, SMC1A, CSF2RA, CKLF, KIF14, CTSB, FANCI, NUTF2, CTSD, CFL1, CENPW, SDF2L1, S100B, LGALS2, MPEG1, VMP1, IDH2, UBE2S, EREG, TUBB, CD1C, LAMP1, IL4I1, CD9, RBM8A, RANBP1, CTRB2, JAML, IFT25, CENPM, HNRNPH1, CBX5, HMGB3, PPP1R14A, SFPQ, DYNC2I2, CD68, CXCL5, PFDN5, EEF1A1, SNCA, SPP1, MCM3, PTGES3, MT1X, SNRPD3, CFD, TSPO, CENPH, CALM2, LDHA, BIRC5, ETFB, CENPF, C3, MX1, HMGN1, CKAP2, COX8A, BRI3, F13A1, CDC25B, YWHAE, KIF20B, FPR1, P4HA1, NPL, HLA-DQB2, BARD1, DAB2, PLD3, FTH1, PNLIPRP1, VIM, TPI1, MCM5, CARD16, HNRNPM, MCM7, MSR1, ARHGDIB, MXD1, RRM1, ATP6V1F, H3-3B, MT2A, VSIR, CXCL10, SAMHD1, CPM, TMPO, JUN, ANP32B, OLFML3, IFI27, PLAUR, CBX3, CD55, H3-3A, CXCL9, C1QB, GSTO1, CCNA2, RETN, CPVL, HLA-DQB1, RNASEH2A, NASP, HAUS1, PRDX1, NUP214, RBBP7, FKBP5, CDKN3, SGK1, GPR183, KIF2C, NUCB2, FAM111A, PPY, ANXA2, ARPP19, HPGDS, LAT2, NEK2, ANXA5, JPT1, MELK, SELENOP, RGCC, PCLAF, PDCD5, IFITM2, RNASE6, AMY2A, CENPA, MMP9, CCL3, MT-CO2, MEF2C, BRI3BP, BUB1, SRSF3, REG1B, CENPU, RPS3A, BNIP3L, SRSF7, ERO1A, KIF23, HPRT1, CD1A, HLA-DRA, YWHAQ, SYCN, MKI67, TREM1, FCGBP, SAE1, CLEC4E, HNRNPA1, HERPUD1, AURKB, VAMP8, CCL2, RALA, SOCS3, CD14, POLE4, H2AX, CELF2, NONO, CNTRL, LSM5, PABPC1, CKAP5, CALR, MIF, SGO1, COQ2, PLIN2, GTSE1, SRGN, HTRA1, POLE3, IFI6, LRPAP1, CORO1A, MCL1, TUBA1A, CYSTM1, ATAD5, CES1, NUCLEOLIN, MAGOHB, PSAP, MZT2B, S100A10, TYMP, HLA-DRB1, UQCC2, IFI44L, TCEAL9, DNMT1, CTSZ, REL, CALHM6, PIN1, CLEC10A, PTMA, NAA38, CDC20

Column: 41467_2021_21550_MOESM5_ESM.xlsx-Supplementary_Data_2-Unnamed_1
Caption: Supplementary Data 1. For instance, moMac was identified by the expression MARCO, CD68 and CCL**2**  Supplementary Data 2
Genes (245): TNFRSF10B, YPEL2, LILRA5, VNN2, PDK4, TESC, ZMAT3, GGA1, XTBD1, JUN, DDX21, RNASE2, KLF4, ADD3, SMARCD3, IFITM3, IFITM2, DUSP1, MAGT1, CLEC12A, CNIH4, KLF2, S100P, RBP7, TMEM17, H2AC20, SIK1, TAGAP, DEDD2, MCL1, PTPRC, ELF1, HIF1A, ATF3, FOS, H2AC18, MARCKSL1, FEM1C, ING1, FFAR2, EVI2A, STX11, F5, CES1, COA8, DDIT3, RIPOR2, S1PR3, GNA13, ZBTB43, HNRNPL, TAGLN2, GBP4, SELL, WARS1, RAB37, RHOB, PLAC8, LSP1, CWC25, PITPNM1, SAT1, ZFP36, FPR1, SOD2, TNFRSF1B, CHD1, GABARAPL1, PRMT2IP, RASSF5, FYB1, STK17B, HBB, JUNB, UBXN11, NCF1, VCAN, MLKL, HSD17B11, AQP9, CRISPLD2, PDE4B, PELI2, ACSL1, LTA4H, CASP4, PPP1CB, SAT2, CD55, LRRK2, CDKN2D, FCN1, CTNNB1, FAM117B, FBXW7, NLRP3, PTP4A2, HMGB2, CDKN1B, HES4, NUFIP2, ZNF394, LILRA3, RAB24, ZNF549, ZNF281, HEBP2, TNFAIP3, SNX10, LGALS9, NRGN, ID1, TSC22D2, PROK2, NAAA, LTB4R, JAK1, HPSE, IRAK3, C9orf72, CFP, PADI4, G0S2, NFKBIZ, S100A9, MAP3K7CL, NFIL3, HNRNPH1, YOD1, CD1D, PECAM1, FOLR3, LYZ, RIPK2, XKR8, TOB1, GNG2, HLA-E, MTMR11, SPN, DUSP6, PFDN5, DDIT4, TMEM154, LILRA2, CD37, MKNK2, ASGR1, TNFAIP2, CEP19, DYSF, HBA2, CD48, OLIG1, SMAD3, FYN, PLIN2, MTARC1, VSTM1, HLA-F, ERAP2, CTSS, PELI1, RILPL2, ARL4A, CAST, IL17RA, KLF10, C5AR1, SORL1, BTG1, ERN1, CASP1, VAMP2, ZDHHC1, SLC44A2, NACC2, CEBPD, TXNIP, MID1IP1, RPL37A, JMJD1C, CDC42EP3, FGR, CD302, GIT2, GRPEL1, PFKFB3, NR4A2, LYN, CKAP4, IRS2, CYBB, NUP214, FOSB, ADGRE2, S100A12, SERPINA1, CHMP1B, GRIPAP1, PTGER2, PTGS2, VSIR, TSC22D3, PLAAT3, THBS1, OTUD1, PSMD12, OAS3, CSF3R, EIF4E3, PRKCB, ICAM3, CORO1A, IL1B, GCH1, CXCR4, RGS2, SHROOM4, OSM, RPS3A, CD300LB, ARRB2, S100A8, YBX3, VIPR1, FTH1, PNPLA2, NT5C3A, MYADM, MPEG1, HBEGF, NBPF10, RBM39, CD52, ITGA4, RAP1GAP2, CHRNA5, ZFP36L2, NOCT, NAMPT, TRIR, SERPINB1, XPNPEP3, NBPF20

Column: 41467_2021_21550_MOESM5_ESM.xlsx-Supplementary_Data_2-Unnamed_2
Caption: Supplementary Data 1. For instance, moMac was identified by the expression MARCO, CD68 and CCL**2**  Supplementary Data 2
Genes (198): CLDN1, CD1A, PRDM1, DHRS11, RASGRP3, CCR7, SLC27A3, GPD1L, GFOD1, RASSF7, CARD9, CCL18, KLHL3, ACTA2, HLA-DOA, CCL13, FCER1A, HPS5, CCDC6, SPTAN1, FOXQ1, ASAP1, ARHGAP10, PALLD, AIFM1, MICAL1, CCNA1, LMNA, CCL8, SCRN1, NET1, PON2, P4HA2, DCANP1, AVPI1, CLEC4A, MVB12B, N4BP1, LTB, NAGPA, IL1R2, ENTREP1, DUOX1, SLAMF1, PTMS, KRT17, CLIP2, CD1E, TOP1MT, C1orf54, PNPLA7, SPINT2, LPP, DUOXA1, MCOLN2, PYROXD2, CLEC4G, MOCOS, SNX8, DNAJB2, SLC2A1, CFB, HMG20B, AUH, RHBDD2, CBR3, CRH, C1QB, SLC25A25, INF2, ABCA6, GAS6, ALOX15, TSPAN32, ESPNL, PPP1R14A, CTDSPL, CCL26, WNT5B, CCL23, HLX, TUBB2B, RFTN1, VASH1, AK2, MATN2, MAN1C1, RAMP1, DENND1B, C17orf58, JUP, C1QC, CCL17, ANKRD20A1, SAMD9L, NMNAT3, CTNNAL1, AP2M1, PPP1R16B, CBLB, SCN9A, BATF3, IL1RN, PARM1, RAB33A, TNFRSF4, AP2A2, P3H2, PFKP, MATK, DPP9, RHBDF1, ZC3H3, ADAM8, CDH2, SUCNR1, RABGAP1, ZBTB46, MAP4K1, CCL4L2, CALCRL, LAMP3, SHPK, CST7, TSKU, DUSP5, PLAU, FLNB, JAG1, TPM2, MCUR1, SLC44A1, AARS1, ADAM19, MAOA, DSE, NUB1, MAP1S, BCAR3, MSC, MAT2A, HOMER2, GOLGA8B, SLC47A1, FHOD1, CARM1, CD24, TOX2, MFSD6, CD1C, SLX4, GALNT18, ST6GAL1, TRPV2, FSCN1, GADD45A, C2, PDXK, MAF, CLEC10A, FABP5, RAP1GAP, RCAN1, MYO18A, INSIG2, GPX3, HSPB1, CD1B, EVL, SOCS1, ADAMTSL4, DNASE1L3, CMTM8, SCARB1, ACOT7, ANPEP, CD209, GFRA2, MAP3K4, SLC7A8, CCL22, CISH, TACSTD2, RAB7B, MAP1A, RUNX1, QPRT, PELP1, ASCL2, CDR2L, DOCK1, CD226, FCER2, CCL15, KIAA1671, TUBB6, ITM2C, MMP12

Column: 41467_2021_21550_MOESM5_ESM.xlsx-Supplementary_Data_2-Unnamed_3
Caption: Supplementary Data 1. For instance, moMac was identified by the expression MARCO, CD68 and CCL**2**  Supplementary Data 2
Genes (45): TNS3, ABCC3, RALGDS, RTN1, OLR1, CCR2, MARCO, FCGR2B, DDIAS, MT1H, MOB3B, PDSS1, RAP2A, EML4, MYOF, GPR68, MCEMP1, COXFA4L3, DCSTAMP, ENPP2, ATP2C1, FBP1, MT1A, CD69, IL21R, ARRDC4, ANKRD22, GK, PIM1, STEAP3, ITPR1, MRC1, HSD11B1, NPC1, ENPP4, ID3, PPARG, MT1F, ABCG1, AFMID, RBPJ, CA2, CCL24, MT1G, PROS1

Column: 41467_2021_21550_MOESM5_ESM.xlsx-Supplementary_Data_2-Unnamed_4
Caption: Supplementary Data 1. For instance, moMac was identified by the expression MARCO, CD68 and CCL**2**  Supplementary Data 2
Genes (82): PID1, EPB41L3, RAB3IL1, ALDOC, DHRS3, GLMP, CYFIP1, SLC2A5, NCF4, SPP1, CCL2, ACAT2, SCD, DEPTOR, ITSN1, NPL, DHCR7, IDH1, SELENOP, BNIP3, CTSL, SERPINB2, ADAMDEC1, FCGBP, LILRB5, ADAP2, CD163L1, STARD13, WWP1, MSR1, FUCA1, IRF8, KCTD12, SQLE, CD163, MSMO1, MGLL, PLD3, MMD, ADORA3, ATG4C, IGFBP4, MERTK, HMGCS1, GIMAP6, COLEC12, FASN, LGMN, LDLR, MMP9, RGL1, TNFRSF21, INSIG1, SLC9A9, GATM, NQO1, MARCKS, MYO7A, STAB1, NRP1, GNPDA1, SC5D, RB1, GPR34, VSIG4, ALDH1A1, ENC1, SNCA, SLC23A2, ETV5, LSS, DRAM1, RAPH1, TLR7, FOLR2, GPNMB, LYVE1, PMP22, ITGB5, FADS1, DAB2, ADA
